Gene lists read by software from the paper's tables and supplementary files (Rummagene). Names were converted to human gene symbols, whatever the organism studied; row order is not kept.

Genes (48): ACVR1B ACVR2A APC ARID1A ARID1B ARID2 AXIN1 B2M BRAF CCND1 CCND3 CCNE1 CDH1 CDK6 CDKN1B CDKN2A CTNNB1 EGFR ELF3 EPHA2 ERBB2 FBXW7 GATA4 GATA6 KDM6A KRAS MAP2K7 MAP3K1 MDM2 MET MSH3 MYC NOTCH1 PBRM1 PIK3CA PIK3R1 POLQ PPM1D PTEN RASA1 RNF43 RPL22 SMAD4 SMARCA4 STK11 TGFBR2 TP53 ZFHX3
Column: 42003_2022_3238_MOESM11_ESM.xlsx-Two_proportions_z_test-Supplementary_Data_9_Two_proportions_z_test_for_driver_genes_altered_by_SVs
Caption: to 22% while TP53 showed a predominance of SNV alterations (Fig. 3, Supplementary Data **9**)  Supplementary Data 9

Genes (9): CCNE1 CDK6 EGFR ERBB2 GATA4 GATA6 KRAS MDM2 MYC
Column: 42003_2022_3238_MOESM10_ESM.xlsx-Amplicon_copy_number_and_gene_e-Unnamed_1
Caption: ERBB2, KRAS, CDK6, GATA4, MYC, EGFR, CCNE1, GATA6 or MDM2 (Fig. 2a, Supplementary Data **8**)  Supplementary Data 8

Genes (126): ABCB1 ACVR1B ACVR2A AKAP9 APC ARID1A ARID1B ARID2 ASPSCR1 AXIN1 B2M BCL3 BLM BRAF C3orf62 CBLC CCDC102B CCND1 CCND3 CCNE1 CCR7 CD1A CDH1 CDK12 CDK6 CDKN1B CDKN2A CHD4 CHL1 CIITA CLTC COIL COX6C CREB3L1 CRISPLD1 CRTC3 CTNNB1 DDB2 DNAH7 DNM2 EGFR ELF3 EPHA2 EPHA3 ERBB2 ERCC2 ETV5 FANCA FAT3 FBXW7 FES GATA4 GATA6 GATAD1 GPATCH8 GPHN H3C2 IDH2 INSYN2B JAK1 KAT6B KCNQ3 KDM6A KEAP1 KIF5B KRAS LASP1 LCK LIN7A LMNA LRRK2 MAP2K7 MAP3K1 MBD6 MDM2 MEN1 MET MLLT3 MSH3 MSI2 MTOR MUC1 MUC6 MYB MYC NAV3 NBN NCOR2 NFKBIE NIPBL NOTCH1 NRAS PBRM1 PCDH17 PIK3CA PIK3R1 POLQ PPM1D PTEN PTPRD RAD51B RARA RASA1 RMI2 RNF43 RPL22 RUNX1 SBDS SCN3A SET SIN3A SLIT2 SMAD4 SMARCA4 SMARCE1 SS18 STK11 TCF3 TGFBR2 TP53 TRIM33 TRPA1 TSHZ3 YWHAE ZFHX3 ZNF521
Column: 42003_2022_3238_MOESM13_ESM.xlsx-Cases_types_SV_driver-Supplementary_Data_11_Breakdown_of_cases_and_SV_types_in_SV_driver_genes
Caption: and PTPRD that were identified by both approaches (Fig. 4b, c, Supplementary Data 10, **11**)  Supplementary Data 11

Paper: PMC8993906
